Paper: PMC6350337
Gene lists read by software from the paper's tables and supplementary files (Rummagene). Names were converted to human gene symbols, whatever the organism studied; row order is not kept.

Column: 12863_2019_Article_717.nxml--Gene
Caption: study. Furthermore, we identified six genes related to “abnormal in mammary gland development” (Table **6**)  Genes related to “abnormal of mammary gland development” in the mammalian phenotype database [24] overlapped with milk QTL identified in the present studyWNT1CATELF5STK3DGAT1CHUK
Genes (15): KCNV2 WNT1 KRAS SEL1L3 GLRA1 CCER1 MRPS30 GC NABP1 CHRM2 SHTN1 MGST1 UPK1A CNIH3 ZMIZ1

Column: 12863_2019_Article_717.nxml--gene
Genes (15): SHTN1 IRX1 FGD2 SLC35F1 S100A12 ETNK1 ASGR1 MGAT1 EPO MKX LMO3 LURAP1L GC EBF1 KCNJ2
